Paper: PMC6474284
Source: Rummagene, which extracts columns of genes from supplementary tables. Genes are given as human symbols even where the study used another organism, and not in the table's order.

Column: Data_Sheet_1.DOCX-9-Gene
Caption: of mtDNA content and insulin measurements and missing data (as reported in detail in **Supplementary Table S1**)  Click here for additional data file
Genes (19): GRXCR2 ZFAND3 MCF2L FAM124B LOXL1 GNAS SYNGAP1 CPT1B TRAM1L1 BRDT RGMA PARD3 DDR1 ASAP3 GCM2 CD164L2 SLC6A19 NAV1 METTL24

Column: Data_Sheet_1.DOCX-10-Gene
Caption: of mtDNA content and insulin measurements and missing data (as reported in detail in **Supplementary Table S1**)  Click here for additional data file
Genes (27): ANKMY1 KIAA1143 EGFR MMP10 RPSA UNCX TCF19 VARS2 CYP2E1 H6PD SIK3 AMZ1 GALNT2 CLN8 PHGDH DPEP1 ARHGAP12 XXYLT1 SLC45A4 TNK2 EXOC3L2 NKX2-3 ANGPT2 SLC51A HLA-DQB2 RGMA TRIM10

Column: Data_Sheet_1.DOCX-11-Gene
Caption: of mtDNA content and insulin measurements and missing data (as reported in detail in **Supplementary Table S1**)  Click here for additional data file
Genes (55): GNA12 TRIM6 NAV1 PLD6 PCDHB7 MSH5 TMEM18 SAMD11 CYP2E1 HLA-E TARP GPR35 HOXA5 UPP1 FAM53A S100A13 LOXL1 LYNX1 ASAP3 MRPL28 LY6G5C BRDT DRD4 ADI1 APOB HLA-C HLA-DQB1 MGAT1 DEF8 CPT1B AURKC VEGFA DPP10 PABPC4 ZNF311 SPATC1L TBCA VWDE RPTN NKX3-2 SLC9A2 RNF216 RUFY1 MUC4 RGMA PIWIL1 SLC25A30 SLC23A1 PM20D1 ERICH1 ZFP57 GCSAML DUSP22 GNAS OR2L13

Column: Data_Sheet_1.DOCX-12-Gene
Caption: of mtDNA content and insulin measurements and missing data (as reported in detail in **Supplementary Table S1**)  Click here for additional data file
Genes (60): TBCD ZXDC CCKBR GCSAML ACY3 TAGLN GALNT2 JMJD4 IGF2BP1 MUC4 GP6 SPATC1L POU2AF1 CREBBP ZNF556 CPT1B COLEC11 VTA1 EXOC3L2 AURKC MTG1 TMEM204 TESC RUFY1 CACNA2D4 GTPBP3 LAIR2 PGAM2 DRD4 OR2L13 ZFP57 AMZ1 HLA-DQB2 HOXA5 DNAJC17 HLA-E FILIP1 TCP11L2 KIAA1143 ZNF678 ZNF497 GABBR1 CYP2E1 HLA-DQB1 DAZAP1 ALOX12 PSCA DUSP22 ANKMY1 KLHDC7B HNRNPM SAMD11 FZD6 PIWIL1 CFAP161 KCNJ1 SDHAF1 PRDM9 KRTCAP3 ALKBH7

Column: fgene-10-00325.nxml--Gene
Caption: showed hypomethylation. We found an overlap of 17 genes between the two different associations (**Table 4**)  Overlap in annotated genes for the analysis of differentially methylated regions in the association with cord blood insulin and mtDNA content identified by the Bumphunter algorithmHOXA5SPATC1LZFP57OR2L13CYP2E1CPT1BPIWIL1MUC4HLA-DQB1RUFY1DRD4BASP1P1SAMD11AURKCGCSAMLDUSP22HLA-E
Genes (16): GCSAML PIWIL1 SPATC1L AURKC SAMD11 DRD4 CPT1B RUFY1 MUC4 DUSP22 CYP2E1 ZFP57 HLA-DQB1 OR2L13 HOXA5 HLA-E
